Source: Rummagene, which extracts columns of genes from supplementary tables. Genes are given as human symbols even where the study used another organism, and not in the table's order.

Genes (9): S100A16 S100A2 S100PBP S100A13 S100A4 S100A3 S100A10 S100A6 S100A11
Column: 248574.f1.pdf-14-Unnamed_1
Caption: The supplemental materials mainly contains the analysis results of our own microarray data (Fig S1, Table S1-S5). In brief, Table S1 lists all genes that were up- or down-regulated by 1.5 folds or over in at least one time point after treatment with 10ug/mL S100A8. Table S2 is the category of such gene according to their expression change. Table S3 lists the pathways of the genes that changed upon S100A8 treatment, while Figure S1 depicts the down-regulated genes that belong to the Ribosome pathways. Table S4 lists the representatives of altered GOs upon S100A8 treatment. Table S5 details the expression levels of S100A family members in S100A8-treated HUVEC compared with control cells. Besides, Table S6 compared the cell cycle-related gene expression in current study (with 10μg/mL S100A8 only) to that of Viemann studies (with 200μg/mL S100A8/A9. Blood 2005, 105:2955-62. Blood 2007, 109:2453-60). Finally, Table 7 summarizes the main findings about expression changes of S100A8, S100A9 or S100A8/A9 in tumors versus normal corresponding tissues  Click here for additional data file

Paper: PMC3363068
